Gene lists read by software from the paper's tables and supplementary files (Rummagene). Names were converted to human gene symbols, whatever the organism studied; row order is not kept.

Genes (5): MSH2, MSH6, EPCAM, MLH1, SETD2
Column: diagnostics-14-02431.nxml-Table_2-Pathogenic_Variant

Paper: PMC11545718
